Paper: PMC12219689
Source: Rummagene, which extracts columns of genes from supplementary tables. Genes are given as human symbols even where the study used another organism, and not in the table's order.

Column: 41467_2025_60595_MOESM4_ESM.xlsx-mag-net_biomarker_rocs-Gene_Name
Genes (1309): ABCB6 ABCB9 ABCC4 ABCD1 ABCD2 ABCD3 ABCF1 ABI1 ABI2 ABI3BP ACAA1 ACAD8 ACADM ACADS ACAP2 ACBD3 ACLY ACOT7 ACOT9 ACOX1 ACSL1 ACSL4 ACSL5 ACSS2 ACTA1 ACTB ACTC1 ACTN1 ACTN2 ACTN4 ACVR1 ADCY6 ADD1 ADH1B ADH5 ADRM1 AEBP1 AFAP1 AGAP2 AGFG1 AGL AGPS AGRN AHCY AHSA1 AIFM1 AIG1 AIMP1 AIP AKT2 ALCAM ALDOA ALDOC AMD1 AMPD2 AMPH ANK1 ANK2 ANK3 ANO10 ANO6 ANXA1 ANXA11 ANXA2 ANXA3 ANXA4 ANXA5 ANXA7 AP1B1 AP1G1 AP1M1 AP1S1 AP1S2 AP2A1 AP2B1 AP2M1 AP2S1 AP3B1 AP3D1 AP3M1 AP3S1 AP4S1 AP5S1 APEH APLP1 APLP2 APMAP APOA4 APOB APOBEC3H APOC1 APOC4 APOE APOH APOM ARAF ARAP1 ARCN1 ARF3 ARF5 ARF6 ARFGEF1 ARFGEF2 ARHGAP45 ARIH2 ARL1 ARL2 ARL6IP5 ARL8B ARMC1 ARMC8 ARPC2 ARPC3 ARPC4 ARPC5 ARRB1 ASAP1 ASAP2 ASCC1 ASPH ASPN ASXL2 ASZ1 ATG3 ATG4B ATG7 ATL2 ATP5PO ATP6AP2 ATP6V0A1 ATP6V1F ATRN AUP1 AXL B3GALT4 BAG5 BAG6 BAHD1 BANF1 BANK1 BCAP29 BCAP31 BDNF BET1 BICD2 BIN2 BIRC6 BMP1 BMPR2 BNIP2 BPNT2 BRCC3 BRK1 BROX BSDC1 BTD BTK C1QA C1QB C1R C1RL C2 C2CD5 C6orf58 CAB39 CADM1 CALD1 CALM2 CALR CALR3 CALU CAND1 CAP1 CAPZB CARD9 CASP3 CASP6 CASS4 CBL CBLN1 CBLN2 CBR1 CCDC6 CCL5 CCN2 CCN6 CCNY CCR10 CCS CCT6A CD109 CD151 CD248 CD2AP CD34 CD36 CD44 CD9 CD93 CDC37 CDC42 CDC42BPB CDC5L CDHR2 CDK5 CDKL3 CDV3 CELF2 CEMIP CEPT1 CERS2 CFB CHAD CHGB CHMP6 CHODL CHP1 CHST3 CHUK CIAO1 CIAO2A CILP CILP2 CISD2 CKAP5 CLCN5 CLCN7 CLIC1 CLIC4 CLIC5 CLINT1 CLIP1 CLIP2 CLPP CLSTN1 CMIP CNDP1 CNDP2 CNN2 CNOT1 CNOT9 CNPY2 COASY COMP COMT COPA COPB1 COPB2 COPG1 COPG2 COPS4 COPS5 COPS6 COPS7A COPS7B COPS8 COPZ1 CORO7 COTL1 COX5A COX7C CPNE1 CPNE3 CPT1A CPT2 CRACD CRBN CRKL CRLF3 CRTAP CSE1L CSK CSN2 CSN3 CSNK2B CSPG4 CSRP1 CTBP1 CUL2 CUL3 CUL4B CUTA CWF19L1 CXCL12 CYCS CYRIA CYRIB DAAM1 DAB2 DAD1 DAG1 DAPP1 DBNL DCAF7 DCAKD DCN DCTN1 DCTN2 DCTN3 DCTN4 DCTN6 DDAH2 DDB1 DDI2 DDOST DDX1 DDX3X DDX50 DDX6 DECR1 DERA DHCR7 DHRS4 DHRS7 DIDO1 DIP2B DKK3 DLD DMPK DNAH9 DNM1L DNM2 DOCK5 DOCK7 DOCK8 DOCK9 DOK1 DOK3 DPM1 DPM3 DPP3 DPP4 DPYD DRC2 DSC2 DSG2 DTD1 DUS3L ECE1 ECI2 ECM2 ECPAS EDC4 EDEM3 EEF1A1 EEF1B2 EEF1D EEF1G EEF2 EFEMP1 EFEMP2 EFHD2 EFNB1 EFR3A EHD1 EHD3 EHD4 EIF3A EIF3B EIF3C EIF3D EIF3E EIF3F EIF3G EIF3I EIF3J EIF3K EIF3L EIF3M ELMO1 ELOB ELOC EMC1 EMC2 EMC7 EMC8 EMD EMSY ENO1 ENPP7 ENSA EPB41 EPHB2 EPN1 EPS15 ERBIN ERCC1 ERMP1 ERP29 ERP44 ERVMER34-1 ESAM ESM1 ESYT1 ESYT2 ETFA ETFB ETHE1 EXOC1 EXOC4 EXOC5 EXOC7 EXOC8 F13A1 F13B FAF1 FAF2 FAM3C FAS FAT1 FAT2 FAT3 FAT4 FBLN1 FBLN2 FBLN5 FBLN7 FBN1 FBN2 FBXL3 FBXO41 FBXO7 FCGBP FER FERMT3 FGF12 FGF8 FGFR1 FGFR3 FGFR4 FGL1 FHL1 FHL2 FHOD1 FIS1 FKBP2 FKBP3 FKBP8 FLII FLNA FLNC FLOT1 FLOT2 FMOD FN1 FN3K FNTB FOXL1 FREM2 FRK FST FSTL1 FXN FYB1 FYCO1 FYN G3BP1 G3BP2 G6PD GAK GANAB GAS6 GATM GCN1 GET3 GFAP GFPT1 GGT7 GIPC3 GIT1 GLCE GLIPR2 GLOD4 GLRX3 GMFB GMFG GMPPA GMPPB GMPR GMPR2 GNA13 GNA14 GNAI1 GNAI2 GNAI3 GNAQ GNAS GNAZ GNB5 GNL1 GNPAT GOLM2 GOPC GOSR2 GP1BA GP1BB GP5 GPC1 GPC4 GPC6 GPD2 GPNMB GPSM3 GPT GPX1 GPX3 GPX4 GRAP2 GRB2 GREM1 GRHPR GRK6 GRN GSK3B GSPT2 GSTM3 GSTO1 GYS1 H2BC12L HABP2 HADHA HADHB HAGH HARS1 HBB HCLS1 HDAC6 HDGF HDHD2 HEG1 HEPH HERC2 HEXA HGFAC HGS HIBCH HINT1 HINT2 HK1 HKDC1 HLA-C HLA-DRB5 HMGB1 HMGCL HNRNPF HNRNPK HOOK3 HPRT1 HPSE HSD17B10 HSDL1 HSPA9 HSPB1 HTRA1 HTT HUWE1 HYOU1 IDH3A IDH3B IGF1 IGF2 IGFBP3 IGFBP4 IGFBP5 IKBKG ILF2 ILF3 ILK IMPA1 INF2 INHBC INHBE INPP5D INPPL1 IPO5 IPO7 IPO9 IRAG1 ISLR ISOC1 IST1 ITIH1 ITIH2 ITIH3 ITIH4 ITLN2 ITM2B ITPKB ITPR1 ITPR2 ITPR3 ITSN2 IVD JAGN1 JAK2 JAM3 JCHAIN JMJD6 KALRN KCMF1 KDSR KIF2A KIF3A KIF5B KIFAP3 KIT KLC1 KLHL9 KLKB1 KNG1 KPNB1 KRT7 KRT8 KSR1 KTN1 L1CAM LACTB LAMA2 LAMA4 LAMB1 LAMB2 LAMB4 LAMC1 LAMP1 LASP1 LCAT LCP2 LDHA LDHB LDLR LDLRAP1 LECT2 LETM1 LIMA1 LIMS1 LIPC LMAN1 LMAN2 LMNA LMNB1 LOXL3 LPP LRBA LRCH3 LRCH4 LRIG1 LRP1 LRP8 LRRC7 LSAMP LSM2 LSM3 LSS LTBP1 LTBP2 LTBP3 LTBP4 LUM LYN MACF1 MADD MAGT1 MANF MAP1A MAPK1 MAPK3 MASP1 MASP2 MATN2 MBNL3 MBP MCAT MCCC1 MCM9 MCTS1 MCU MED31 MEGF6 MEMO1 MESD MFAP2 MFAP5 MFF MFN2 MFSD6 MGAT1 MGP MICU1 MINK1 MLEC MMP19 MMP2 MMP3 MMRN1 MOB1B MOB3C MOB4 MOGS MON2 MPC2 MPL MPRIP MRS2 MSH2 MTAP MTCH2 MTDH MTM1 MTMR2 MTOR MTPN MTSS1 MTUS2 MTX2 MVP MXRA7 MYADM MYCT1 MYDGF MYH10 MYH11 MYH14 MYH7 MYH9 MYL1 MYL6 MYL6B MYL9 MYLIP MYLK MYLK3 MYO15A MYO1C MYO1G MYO5A MYO9B MYOM1 NALCN NAV1 NBAS NBN NCAM1 NCAN NCK1 NCK2 NCKAP1 NCLN NDST4 NEBL NEDD8 NEK6 NEK9 NELL2 NENF NEO1 NEXN NFKB1 NFX1 NID1 NID2 NIT1 NIT2 NKRF NLRX1 NME2 NMT1 NOMO2 NOP58 NPLOC4 NR2C2 NR2E1 NRBP1 NRCAM NRDC NRP1 NRP2 NSF NTRK2 NUBPL NUCB1 NUCB2 NUDC NUMB NUTF2 NYAP1 OBSL1 OIT3 OLA1 OLFM1 OMD OPA1 OPTN OSBP OSTC OSTF1 OTOGL OTUB1 OXSR1 P2RX1 P2RY1 P2RY12 P3H1 P4HA1 P4HB PA2G4 PABPC1 PACS1 PAFAH1B1 PAIP1 PAK2 PAMR1 PANX1 PARD3 PARK7 PARVB PCBP1 PCBP2 PCCA PCDH1 PCDH7 PCF11 PCSK5 PCSK6 PCSK9 PDCD6 PDE3A PDE5A PDGFC PDIA3 PDIA4 PDIA5 PDIA6 PDK1 PDP1 PDPR PDS5A PDZD8 PEAR1 PEBP1 PELO PFDN1 PFDN2 PFDN4 PFDN5 PGAM1 PGAM5 PGK1 PGM1 PGM2 PGP PGS1 PHB1 PHB2 PI4KA PIBF1 PIMREG PIN1 PKDCC PLCB2 PLCB3 PLCG2 PLEC PLEK PLIN1 PLOD1 PLOD3 PNKD PODN PON1 PON3 PPCS PPIA PPIB PPIF PPM1A PPM1F PPM1L PPME1 PPP1CA PPP1CB PPP1R12A PPP1R3A PPP6R3 PRDX1 PRDX3 PRDX4 PRDX5 PRDX6 PREP PRG4 PROC PROS1 PRPS1 PRR12 PRRC1 PSMD1 PSMD2 PSMD3 PSMD4 PSMD5 PSMD6 PSMD7 PSMD8 PSMD9 PSME1 PSME2 PTBP1 PTBP2 PTGDS PTK2 PTMS PTPA PTPRA PTPRC PTPRF PTPRG PTPRJ PTX3 PURA PURB PYGB PYGL PYGM QDPR QSOX1 RAB10 RAB12 RAB13 RAB14 RAB15 RAB18 RAB19 RAB1A RAB1B RAB20 RAB21 RAB2A RAB2B RAB30 RAB31 RAB32 RAB35 RAB37 RAB38 RAB3A RAB3C RAB3D RAB4A RAB4B RAB5A RAB5B RAB5C RAB6A RAB6B RAB7A RAB8A RAB8B RABL3 RAC1 RAC2 RAC3 RALA RAN RAP1A RAP1B RAP1GDS1 RAP2B RASA1 RASA3 RASGRP3 RBM25 RBX1 RCN1 RDH11 RDH14 REEP5 RELCH RELN RENBP REPS2 RER1 RGCC RGL3 RGS10 RGS18 RGS6 RHEB RHOA RHOC RHOF RHOG RHOT1 RIC8A RINT1 RIT1 RMDN3 RNF11 RO60 ROCK1 ROCK2 RP2 RPAP1 RPIA RPN1 RPN2 RRAGD RRAS RRBP1 RSU1 RTCA RTCB RTN3 RTN4 RTRAF RUFY1 RWDD1 S100A6 S100B SAA4 SACM1L SAMM50 SAR1A SAR1B SAV1 SCARF1 SCFD1 SCN2A SCP2 SCRN1 SCYL1 SCYL2 SDF2 SDHA SDHB SEC13 SEC62 SELENOF SELENOP SELENOT SELL SEPTIN4 SEPTIN5 SEPTIN6 SEPTIN7 SEPTIN9 SERPINA1 SERPINA10 SERPINA3 SERPINE1 SERPINF1 SERPINF2 SFXN1 SFXN3 SHC2 SIDT1 SIPA1 SKAP2 SKIC2 SKP1 SLC25A15 SLC25A6 SLC44A1 SLC44A2 SLK SLMAP SMAD2 SMAP1 SMAP2 SMC1A SMDT1 SMTN SND1 SNED1 SNTB1 SNX12 SNX2 SNX3 SNX33 SNX5 SNX6 SNX9 SORBS3 SPAG1 SPAG9 SPCS2 SPCS3 SPECC1 SPP2 SPTA1 SPTBN1 SQOR SRC SRCAP SRPRA SRPRB SRPX SSBP1 SSH1 ST6GAL1 STAM STAT1 STAT3 STIM1 STIP1 STK10 STK24 STK26 STK3 STK39 STK4 STOM STON2 STRAP STRBP STRN STRN3 STRN4 STT3A STT3B STUM STX11 STX12 STX16 STX17 STX4 STX7 SUCO SUMO4 SUPT6H SURF4 SURF6 SUSD5 SVEP1 SYK SYNC SYTL4 TAB1 TACC1 TAOK1 TAOK3 TAP1 TAP2 TBCA TBCB TBL2 TBXAS1 TC2N TCF20 TESC TFG TFRC TGFB1 TGFB2 THBS2 THBS3 THBS4 THEM6 THRB TIMD4 TIMM10 TIMM44 TIMP3 TIPRL TJP2 TKFC TKT TLN1 TLN2 TMCO1 TMED1 TMED2 TMED4 TMED5 TMED7 TMED8 TMED9 TMOD3 TMPPE TMTC4 TMX3 TMX4 TNFAIP6 TNIK TNKS TNNC1 TNNT1 TNPO1 TNPO2 TNS3 TNXB TOMM40 TPD52L2 TPM1 TPM2 TPM3 TPM4 TPP2 TPST1 TPST2 TPT1 TRAF6 TRAM1 TRAP1 TRAPPC14 TRIP10 TRMT1L TRPC6 TSNAX TSPAN2 TTC7B TTYH3 TUBGCP4 TUFM TUT4 TWF1 TWF2 TWSG1 TXNL1 TXNRD1 UACA UBA1 UBA3 UBA5 UBB UBE2H UBE2K UBE2M UBE2N UBE2O UBE2Z UBE4A UBN1 UBN2 UBR4 UCHL5 UCP1 UFC1 UFD1 UFL1 UMPS UNC79 UPF1 UPF2 UQCR10 UQCR11 UQCRB UQCRC1 UQCRC2 UQCRQ USO1 USP9X UTRN UVRAG UXS1 VAMP3 VAMP7 VAMP8 VAPA VAPB VASP VAV1 VAV3 VBP1 VCAM1 VCAN VCL VDAC1 VDAC2 VDAC3 VEGFC VGF VLDLR VMA21 VPS18 VPS25 VPS28 VPS29 VPS35 VPS41 VPS45 VPS4B VPS51 VTA1 VWF WAS WASF1 WASF2 WBP2 WDFY1 WDR1 WDR11 WDR13 WDR26 WDR37 WDR44 WDR77 WDR91 WIPF1 WNK4 WNT8B XPO1 XPO7 XRN1 XYLT2 YPEL5 ZFR ZMPSTE24 ZYX ZZEF1
